Paper: PMC10042957
Source: Rummagene, which extracts columns of genes from supplementary tables. Genes are given as human symbols even where the study used another organism, and not in the table's order.

Column: 10142_2023_1039_MOESM1_ESM.xlsx-all_variants-Unnamed_9
Caption: the stroke panel, we identified rare putative impactful variants within the cohort (Supplementary Table **S1**)  Supplementary file1 (XLSX 874 KB)
Genes (171): ABCA1, ABCC6, ABCG5, ABCG8, ABO, ACAD9, ACP5, ACVRL1, ADAMTS13, ADIPOQ, ANK2, APOB, APP, ASS1, ATP7A, B4GALT1, C1R, C1orf167, CACNA1A, CASZ1, CBS, CD59, CDK6, COG6, COL1A1, COL3A1, COL4A1, COL4A2, COL5A1, COL5A2, CPS1, CST3, CSTF2T, CTSA, CYP11B1, DLD, DPM1, DYRK1B, EFEMP2, ELN, ENG, ENPP1, EPAS1, EPOR, ESCO2, EVI2A, EVI2B, F10, F13A1, F13B, F2, F5, F7, F9, FBLN5, FBN1, FCGR2C, FGA, FGB, FGG, FLNA, FOXC1, FOXF2, FURIN, GAA, GCDH, GFI1B, GGCX, GLA, GP1BA, GPR143, GYS1, HBB, HCFC2, HDAC9, HSD11B2, HTRA1, IL1RN, ISCU, IVD, JAG1, JAK2, JAM3, KCNA5, KCNE2, KCNJ2, KCNK3, KCNQ1, KLHL3, KNG1, LDLR, LMNA, LRCH1, MFAP5, MFN2, MGAT2, MMACHC, MMP12, MPI, MTHFR, MYH11, MYH7, MYLK, NBEAL2, NEURL2, NF1, NOTCH1, NOTCH3, NPPA, NR3C2, NUP155, OMG, PCCB, PCNT, PDE3A, PDE4D, PGAM4, PGM1, PITX2, PKD1, PLG, PLOD1, PLOD3, PMM2, PRKG1, PROS1, PRPF8, PTPN11, RASA1, RASGRP2, REXO4, RGS7, SAG, SAMHD1, SCN1B, SCN2B, SCN5A, SCNN1B, SCNN1G, SERPINC1, SERPINE1, SH2B3, SH3PXD2A, SLC19A2, SLC22A7, SLC2A10, SLC44A2, SMAD3, SMAD4, SMARCA4, SMARCAL1, SPARC, STIM1, TBX20, TBX3, TGFB2, TGFB3, TGFBR2, THBD, TM4SF4, TREX1, TSC1, TSC2, TSPAN2, VHL, VWF, WFS1, WNT2B, YY1AP1, ZCCHC14, ZFHX3

Column: 10142_2023_1039_MOESM2_ESM.docx-0-Gene
Caption: under both dominant and recessive models are shown for all 177 genes (Supplementary Table **S2**)  Supplementary file2 (DOCX 43 KB)
Genes (179): ABCA1, ABCC6, ABCG5, ABCG8, ABO, ACAD9, ACP5, ACVRL1, ADAMTS13, ADIPOQ, ANK2, APOB, APP, ASS1, ATP7A, B4GALT1, C1R, C1orf167, CACNA1A, CASZ1, CBS, CD59, CDK6, CFAP92, COG6, COL1A1, COL3A1, COL4A1, COL4A2, COL5A1, COL5A2, CPS1, CST3, CSTF2T, CTSA, CUL3, CYP11B1, DLD, DPM1, DYRK1B, EFEMP2, ELN, ENG, ENPP1, EPAS1, EPOR, ESCO2, EVI2A, EVI2B, F10, F13A1, F13B, F2, F5, F7, F9, FBLN5, FBN1, FCGR2C, FGA, FGB, FGG, FLNA, FOXC1, FOXF2, FURIN, GAA, GCDH, GFI1B, GGCX, GLA, GP1BA, GPR143, GYS1, HBB, HCFC2, HDAC9, HSD11B2, HTRA1, IL1RN, ISCU, ITM2B, IVD, JAG1, JAK2, JAM3, KCNA5, KCNE2, KCNJ2, KCNK3, KCNQ1, KLHL3, KNG1, LDLR, LMNA, LRCH1, MFAP5, MFN2, MGAT2, MMACHC, MMP12, MPI, MTHFR, MYH11, MYH7, MYLK, NBEAL2, NEURL2, NF1, NOTCH1, NOTCH3, NPPA, NR3C2, NUP155, OMG, PCCA, PCCB, PCNT, PDE3A, PDE4D, PGAM4, PGM1, PITX2, PKD1, PLG, PLOD1, PLOD3, PMF1, PMM2, PRKG1, PROS1, PRPF8, PTPN11, RASA1, RASGRP2, REXO4, RGS7, SAG, SAMHD1, SCN1B, SCN2B, SCN5A, SCNN1B, SCNN1G, SERPINC1, SERPINE1, SH2B3, SH3PXD2A, SLC19A2, SLC22A7, SLC2A10, SLC44A2, SMAD3, SMAD4, SMARCA4, SMARCAL1, SPARC, STAT1, STIM1, TBX20, TBX3, TGFB2, TGFB3, TGFBR1, TGFBR2, THBD, TM4SF4, TREX1, TSC1, TSC2, TSPAN2, TTR, VHL, VWF, WFS1, WNT2B, YY1AP1, ZCCHC14, ZFHX3

Column: 10142_2023_Article_1039.nxml--Gene
Caption: The top **2**  (Top) 20 most significant dominant model signals and (bottom) p < 0.05 Recessive model signals from TRAPD gene burden testing in Saudi Ischemic Stroke subjects compared in up to 20,230 individuals from Saudi Human Genome ProjectF13A1NF1ACAD9NOTCH3MYLKSH3PXD2ATSC2ADAMTS13COL4A2APPFOXC1COL1A1TGFBR2PDE4DMYH7DPM1PGM1FCGR2CZFHX3PDE3AGeneKCNQ1TREX1CYP11B1F5HTRA1CACNA1AZCCHC14NBEAL2FGAPCNTLOC100505841
Genes (28): ACAD9, ADAMTS13, APP, CACNA1A, COL1A1, COL4A2, CYP11B1, DPM1, F13A1, F5, FCGR2C, FGA, FOXC1, HTRA1, KCNQ1, MYH7, MYLK, NBEAL2, NF1, NOTCH3, PCNT, PDE4D, PGM1, SH3PXD2A, TGFBR2, TREX1, TSC2, ZCCHC14
